Paper: PMC6820715
Source: Rummagene, which extracts columns of genes from supplementary tables. Genes are given as human symbols even where the study used another organism, and not in the table's order.

Column: 41598_2019_51697_MOESM1_ESM.xlsx-Supplementary_Table_S1-Supplementary_Table_1_ONCOPANEL_ALL-IN-ONE_Gene_List
Caption: were analysed for TP53 mutations using the INVIEW Oncopanel All-in-one from GATC (Supplementary Table **S1**)  Supplementary tables 1 and 2
Genes (590): ABCB1 ABCC2 ABL1 ABL2 ABRAXAS1 ACVR1B ACVRL1 ADGRA2 ADGRB3 AGTRAP AIP AKAP9 AKT1 AKT2 AKT3 ALK AMER1 AMPH APC APEX1 AR ARAF ARFRP1 ARID1A ARID1B ARID2 ASXL1 ATM ATP11B ATP4A ATP6V0D2 ATR ATRX AURKA AURKB AXIN1 AXIN2 AXL B2M BAP1 BARD1 BAX BAZ2B BCL2 BCL2L11 BCL2L2 BCL6 BCL9 BCOR BCORL1 BCR BIRC2 BIRC3 BLM BMPR1A BRAF BRCA1 BRCA2 BRD4 BRIP1 BTG1 BTK BUB1B CARD11 CASP8 CASR CBFB CBL CBLB CBLC CCDC178 CCDC6 CCN6 CCND1 CCND2 CCND3 CCNE1 CD274 CD74 CD79A CD79B CDA CDC27 CDC73 CDH1 CDK12 CDK4 CDK6 CDK8 CDKN1A CDKN1B CDKN1C CDKN2A CDKN2B CDKN2C CEBPA CEP57 CHD1 CHD2 CHD4 CHD7 CHEK1 CHEK2 CHIC2 CIC CIT CREBBP CRKL CRLF2 CSF1R CSMD3 CSNK2A1 CTCF CTNNA1 CTNNB1 CUBN CUL3 CYLD CYP19A1 CYP2A6 CYP2B6 CYP2C19 CYP2C9 CYP2D6 DAXX DCC DCUN1D1 DDB2 DDR1 DDR2 DDX3X DICER1 DIS3L2 DMD DNMT3A DOT1L DPYD DSE EED EGFR ELMO1 EML4 EMSY ENO1 EP300 EPB41 EPCAM EPHA2 EPHA3 EPHA5 EPHA7 EPHB1 ERBB2 ERBB3 ERBB4 ERCC1 ERCC2 ERCC3 ERCC4 ERCC5 ERG ERRFI1 ESR1 ESR2 ESRP1 ETV6 EXOC2 EXT1 EXT2 EZH2 EZR FANCA FANCB FANCC FANCD2 FANCE FANCF FANCG FANCI FANCL FANCM FAS FAT1 FAT3 FBXO11 FBXO32 FBXW7 FGF1 FGF10 FGF14 FGF19 FGF2 FGF23 FGF3 FGF4 FGF5 FGF6 FGF7 FGF8 FGF9 FGFR1 FGFR2 FGFR3 FGFR4 FH FLCN FLT1 FLT3 FLT4 FN1 FOXA1 FOXL2 FOXO1 FOXP1 FRS2 FSTL5 FUBP1 FZD3 G6PD GABRA6 GALNT17 GAS6 GATA1 GATA2 GATA3 GATA4 GATA6 GEN1 GID4 GLI1 GNA11 GNA13 GNAI2 GNAQ GNAS GNAT2 GOPC GPC3 GPR78 GREM1 GRIN2A GRM3 GRM8 GSK3B GSTP1 GXYLT1 H3-3A H3C2 HGF HNF1A HOXB13 HRAS HSD3B1 HSP90AA1 HSPH1 IDH1 IDH2 IFITM1 IFITM3 IGF1R IGF2 IGF2R IGSF10 IKBKE IKZF1 IKZF4 IL2RA IL2RB IL2RG IL6 IL6ST IL7R INHBA INPP4B IRAK4 IRF2 IRF4 IRS2 ITCH JAK1 JAK2 JAK3 JUN KAT6A KDM4B KDM5A KDM5C KDM6A KDR KEAP1 KEL KIAA1549 KIF5B KIT KLC1 KLF6 KLHL6 KMT2A KMT2C KMT2D KNSTRN KRAS KREMEN1 LAMA2 LCK LMO1 LPAR2 LRP1B LRRK2 LTK LYN LZTR1 MAGI2 MAGI3 MAGOH MAP2K1 MAP2K2 MAP2K4 MAP3K1 MAP3K4 MAP4K3 MAP7 MAPK1 MAPK3 MAS1L MAX MCL1 MDM2 MDM4 MED12 MED13 MEF2B MEN1 MET MIER3 MITF MLH1 MLLT3 MPL MRE11 MSH2 MSH3 MSH6 MST1R MTOR MUC16 MUTYH MYC MYCL MYCN MYD88 MYO18A MYO1B NBN NCOA2 NCOR1 NEK2 NELL2 NF1 NF2 NFE2L2 NFKBIA NIPA2 NKX2-1 NKX2-8 NKX3-1 NOTCH1 NOTCH2 NOTCH3 NPM1 NRAS NRCAM NRG1 NSD1 NT5C2 NTRK1 NTRK2 NTRK3 NUP93 OR5L1 OTOP1 PAK3 PALB2 PAX5 PAX7 PBRM1 PCBP1 PCGF2 PDCD1LG2 PDGFRA PDGFRB PDK1 PDZRN3 PHF6 PHOX2B PIK3C2B PIK3CA PIK3CB PIK3CD PIK3CG PIK3R1 PIK3R2 PLCG2 PMS1 PMS2 PNP POLD1 POLE POT1 PPARG PPM1L PPP2R1A PPP2R2A PRDM1 PREX2 PRF1 PRKAR1A PRKCI PRKDC PRKN PRPF40B PRSS8 PSMB1 PSMB2 PSMB5 PSMD1 PSMD2 PTCH1 PTEN PTGFR PTPN11 PTPN12 PTPRD QKI RAC1 RAC2 RAD21 RAD50 RAD51 RAD51B RAD51C RAD51D RAD54L RAF1 RANBP2 RARA RARB RARG RB1 RBM10 RECQL4 RET RHBDF2 RHEB RHOA RICTOR RIT1 RNF43 ROS1 RPS6KB1 RPTOR RUNX1 RUNX1T1 RXRA RXRB RXRG S1PR2 SAMD9L SBDS SCN11A SDC4 SDHA SDHAF2 SDHB SDHC SDHD SEC16A SETBP1 SETD2 SF1 SF3A1 SF3B1 SH2B3 SHH SHOC2 SLC22A1 SLC22A2 SLC31A1 SLC34A2 SLC45A3 SLC7A8 SLC9A9 SLCO1B1 SLIT2 SLX4 SMAD2 SMAD3 SMAD4 SMARCA4 SMARCB1 SMARCE1 SMC1A SMC3 SMO SNCAIP SOCS1 SOS1 SOX10 SOX2 SOX9 SPEG SPEN SPOP SPRED1 SPTA1 SRC SRSF2 SSTR1 STAG2 STAT3 STAT4 STK11 SUFU SUZ12 SYK SYNE3 TACC3 TAF1 TAS2R38 TBX20 TBX3 TCERG1 TCF7L2 TENT5C TERT TET2 TFG TGFBR2 THSD7B TMEM127 TMPRSS2 TNFAIP3 TNFRSF14 TOP1 TOP2A TP53 TP53BP1 TP63 TPM3 TPM4 TPMT TRAF5 TRIO TRRAP TSC1 TSC2 TSHR TYK2 U2AF1 U2AF2 UBR3 UGT1A1 USP16 USP25 VCL VEGFA VHL WEE1 WNK2 WRN WT1 WWP1 XPA XPC XPO1 XRCC2 YAP1 YES1 ZBED4 ZBTB2 ZFHX3 ZIC3 ZMYM3 ZNF2 ZNF217 ZNF226 ZNF473 ZNF595 ZNF703 ZRSR2

Column: 41598_2019_51697_MOESM1_ESM.xlsx-Supplementary_Table_S1-Unnamed_2
Caption: were analysed for TP53 mutations using the INVIEW Oncopanel All-in-one from GATC (Supplementary Table **S1**)  Supplementary tables 1 and 2
Genes (19): ALK BCR BRAF BRD4 CD74 EGFR FGFR1 FGFR2 FGFR3 KIF5B MET NRG1 NTRK1 RAF1 RARA RET ROS1 TACC1 TACC3
